Paper: PMC10824141
Source: Rummagene, which extracts columns of genes from supplementary tables. Genes are given as human symbols even where the study used another organism, and not in the table's order.

Column: v1.xml-Table_2-Standard_Abbreviation
Genes (12): FBN2, CXCL5, MATN3, NPY, IL6, PYY, NPPB, GIP, TFF2, SPOCK1, C1QTNF6, ECM1
